Source: Rummagene, which extracts columns of genes from supplementary tables. Genes are given as human symbols even where the study used another organism, and not in the table's order.

Genes (27): CXCL8, E2F1, HDAC1, HDAC2, HDAC3, IL10, IL13, IL15, IL16, IL17A, IL2, IL21, IL22, IL24, IL25, IL33, IL5, IL7, JARID2, KDM5B, KDM5C, RHOA, SOS1, SP1, SUMO1, SUMO2, TBP
Column: main.pdf-56-Gene

Genes (6): CTNNB1, MAPK1, MAPK3, MAPK4, MAPK6, MAPK7
Column: main.pdf-57-HIF1A

Genes (72): AKT1, BCL2, CDK1, CDKL2, CTNNB1, CXCL1, CXCL10, CXCL11, CXCL16, CXCL8, CXCL9, E2F1, EIF4A1, GRB2, HDAC1, HDAC2, HDAC3, HIF1A, IFNGR2, IKBKE, IL10, IL13, IL15, IL16, IL17A, IL2, IL21, IL22, IL24, IL25, IL33, IL5, IL7, JAK1, JAK2, JARID2, KDM5B, KDM5C, MAPK1, MAPK3, MAPK4, MAPK6, MAPK7, NFKB1, NFKBIE, NOS3, PIK3CA, PTEN, RB1, RHOA, SMAD2, SMAD3, SMAD4, SOCS1, SOCS3, SOCS4, SOCS5, SOCS6, SOS1, SP1, STAT3, STAT4, STAT5B, STAT6, SUMO1, SUMO2, TBP, TGFBR1, TGFBR2, TMPRSS11A, TMPRSS4, TNFRSF21
Column: main.nxml--Gene
Caption: to cytotoxin and gene regulation-association using PANTHER analysis. Main gene targets are shown in **Table 3**  Cytotoxin and gene regulation associated genes targeted by SARS-CoV-2 encoded miRNAsNFKB1NFKBIEIKBKECXCL9CXCL1CXCL10CXCL11CXCL16IFNGR2SOCS1SOCS3SOCS4SOCS5SOCS6STAT6STAT4STAT3STAT5BTGFBR1TGFBR2JAK1JAK2SMAD2SMAD3SMAD4SUMO1SUMO2IL2IL5IL7IL8IL10IL13IL15IL16IL17AIL21IL22IL24IL25IL33HDAC1HDAC2HDAC3JARID1AJARID1CJARID2JARID1BE2F1SOS1RHOATBPSP1GRB2CDKL2EIF4A1CDK1HIF1ACTNNB1MAPK1MAPK3MAPK4MAPK6MAPK7NOS3PIK3CATMPRSS11ATMPRSS4AKT1PTENRB1BCL2TNFRSF21

Genes (12): CD93, CSPP1, GSG1L, IGF2, INTS6, KALRN, KAT6A, KLK13, PPP4R4, RANBP9, STON2, TM9SF3
Column: mmc1.xlsx-mirDB-Target_genes_of_viral_miRNAs_according_to_mirDB
Caption: results of the all target genes according to of each miRNA are given in **Table S1**  Table S1SARS-CoV-2 miRNA targets according to miRDB, TargetScan and miRanda analysis

Genes (7): C22orf39, DISC1, ELOC, PCDH9, RPS6KA3, SKAP2, UNKL
Column: mmc1.xlsx-mirDB-Unnamed_1
Caption: results of the all target genes according to of each miRNA are given in **Table S1**  Table S1SARS-CoV-2 miRNA targets according to miRDB, TargetScan and miRanda analysis

Genes (13): ABHD18, BECN1, BTG3, EXOC5, MAPRE1, NEXMIF, SAR1B, SS18, SUSD5, SVBP, TMEM106B, TSLIG2, ZC3H6
Column: mmc1.xlsx-mirDB-Unnamed_2
Caption: results of the all target genes according to of each miRNA are given in **Table S1**  Table S1SARS-CoV-2 miRNA targets according to miRDB, TargetScan and miRanda analysis

Genes (45): ACKR2, ADIPOQ, AK4, BMP3, C11orf87, C9orf152, CALCA, CSNK1E, E2F7, EEF1AKMT3, EHD2, ELK4, GID4, GNE, GPATCH8, HOOK3, HTR2C, JPH1, KDM5C, LENG8, LSAMP, MPRIP, MTCL2, MYO5C, NALF1, NR6A1, OSBP, PARP11, PDP2, PHF8, PLSCR1, PNMA2, POU2AF1, RAB6B, RANBP10, RTKN2, SHISA9, SNX27, TAL1, TMED4, TMEM138, TNR, TPTEP2-CSNK1E, TRIM22, UBQLN2
Column: mmc1.xlsx-mirDB-Unnamed_3
Caption: results of the all target genes according to of each miRNA are given in **Table S1**  Table S1SARS-CoV-2 miRNA targets according to miRDB, TargetScan and miRanda analysis

Genes (13): CLASP2, DVL1, FAM171A1, HERPUD2, LUZP1, MECP2, NPTXR, NXPH1, PDPK1, PSMB5, PURB, VAPB, WAC
Column: mmc1.xlsx-mirDB-Unnamed_8
Caption: results of the all target genes according to of each miRNA are given in **Table S1**  Table S1SARS-CoV-2 miRNA targets according to miRDB, TargetScan and miRanda analysis

Genes (20): ANO6, CLIP1, CNTN4, DCUN1D1, EMSY, EPS8, ETV7, GPC6, GRIA3, MBNL3, NAALADL2, NFIA, NKG7, NUS1, RMDN2, SFRP4, SMAD9, STAG2, ZNF365, ZNF532
Column: mmc1.xlsx-mirDB-Unnamed_9
Caption: results of the all target genes according to of each miRNA are given in **Table S1**  Table S1SARS-CoV-2 miRNA targets according to miRDB, TargetScan and miRanda analysis

Genes (7): C2CD3, KLHL23, PCDHGA11, PHOSPHO2-KLHL23, SAMD4B, TPBG, UTP14C
Column: mmc1.xlsx-mirDB-Unnamed_10
Caption: results of the all target genes according to of each miRNA are given in **Table S1**  Table S1SARS-CoV-2 miRNA targets according to miRDB, TargetScan and miRanda analysis

Genes (190): AAK1, ABCD3, ACSL6, ACTN1, ACVR2B, ADAMTSL3, AGPAT5, AHI1, ALG10B, ARCN1, ASB5, ATF6B, B4GAT1, BMP2, C11orf87, C5orf24, CADM2, CAMSAP2, CAV2, CCNE2, CDC14A, CEBPB, CFLAR, CHIC1, CHSY3, CLVS2, CNTN3, CNTN4, COL22A1, CPEB3, CRIM1, CSGALNACT2, DBR1, DCDC2, DGKH, DIPK2A, DLX1, DMXL1, DPP10, DSG2, DUSP8, EN1, EN2, EPAS1, EXOC7, FAF2, FGF5, FGF9, FNDC3A, FOXJ2, FRMD3, FUT9, GABRG2, GBX2, GSK3B, GTF3C3, GUCY1A2, HEATR5A, HIBADH, HOXA10, HOXB5, HYAL2, IFIT5, IGFBP3, IL15, IL2, INSIG2, KAT6A, KCNK9, KIAA0825, LATS2, LCA5, LDLRAD4, LHX9, LIF, LRP12, LRRN1, MAPK7, MBLAC2, MBNL1, MDGA2, MECP2, MEF2D, MICB, MIPOL1, MKX, MLX, MMP14, MON2, MORN4, MOSPD2, MPP7, NCAPG2, NCK1, NCOA7, NDUFA5, NEK1, NEO1, NETO1, NEUROG2, NFAT5, NHLRC2, NIPBL, NKX2-2, NPPC, NRN1, NRP2, NUP153, OCRL, PAPPA, PAQR3, PARP8, PATZ1, PCNX1, PDE10A, PDE4D, PFDN2, PHF2, PITX2, PLAG1, POLK, POLR1G, PRDM1, PRDM11, PREX1, PRRG1, PUM2, RAB23, RABEP1, RAG2, RAPGEF6, RFX3, RGS14, RNF180, RNF214, RP2, RPS6KA6, RREB1, SCN1B, SEPSECS, SGPP1, SHANK3, SLC35D3, SLC35D4, SLC9A4, SLIT3, SMAD2, SPC25, SPOPL, SSR3, STARD13, STK38L, SUCNR1, SUMO4, TAF5L, TCF24, TFDP1, TFEC, TGFA, TLE4, TMEM106B, TMEM267, TMEM41B, TMEM47, TMPRSS11B, TNFAIP6, TNFSF12, TOX, TPD52, TRAPPC8, TRIM33, TRPM8, TRPS1, UBE3A, UBR1, UNC5C, UST, VSTM2A, VSX1, WNT3, ZBTB20, ZCCHC9, ZEB2, ZMAT3, ZMYM2, ZNF292, ZNF365, ZNF516, ZNF711, ZSWIM6
Column: mmc1.xlsx-mirDB-Unnamed_11
Caption: results of the all target genes according to of each miRNA are given in **Table S1**  Table S1SARS-CoV-2 miRNA targets according to miRDB, TargetScan and miRanda analysis

Genes (10): CPEB4, GNRHR, HIVEP1, KLF6, NANP, PDHX, RNF11, SRGAP2B, TBL1XR1, TENM1
Column: mmc1.xlsx-mirDB-Unnamed_13
Caption: results of the all target genes according to of each miRNA are given in **Table S1**  Table S1SARS-CoV-2 miRNA targets according to miRDB, TargetScan and miRanda analysis

Genes (57): AGFG1, ATF7IP, ATXN7L2, BPNT2, BRWD3, C5orf24, CACNA1B, CCNH, CDK6, CHSY3, CNTN1, COBLL1, DNAJC7, DUS4L, EIF5A2, EPHA7, ERCC6, FAM135A, FERMT2, GLS2, GPD2, GRIA2, GTF2A1, GXYLT1, HERC4, LRP12, LRRK2, LSM12, MAK16, MIB1, MINDY2, MTMR10, NPAT, PCDH9, PCM1, PCNX1, RASAL2, REEP3, RMND5A, SFT2D1, SLC12A1, SOCS6, TMEM181, TNFRSF12A, TNRC6B, TXNDC12, UBR3, USP32, VPS13C, ZBTB21, ZC3H6, ZFHX4, ZNF254, ZNF274, ZNF680, ZNF800, ZNF92
Column: mmc1.xlsx-mirDB-Unnamed_14
Caption: results of the all target genes according to of each miRNA are given in **Table S1**  Table S1SARS-CoV-2 miRNA targets according to miRDB, TargetScan and miRanda analysis

Genes (25): ACSL1, AK5, B4GAT1, BCL2L11, BICC1, BIRC6, BTBD3, FAT3, FBXO11, GFPT1, KAT6A, LTBP1, MYO5A, PA2G4, PPRC1, SLC22A4, SLC35F3, SOAT1, SPART, SRSF3, TLE4, TSC22D1, UGT8, ZDHHC11, ZHX1
Column: mmc1.xlsx-mirDB-Unnamed_15
Caption: results of the all target genes according to of each miRNA are given in **Table S1**  Table S1SARS-CoV-2 miRNA targets according to miRDB, TargetScan and miRanda analysis

Genes (16): ANO4, DOCK9, FNIP1, KCNK1, KLF9, MAB21L2, MAP4K3, OSBPL6, RBPJ, RNF220, SLC16A7, SLC20A2, SLC24A2, SLC8A1, TEAD1, ZBTB10
Column: mmc1.xlsx-mirDB-Unnamed_16
Caption: results of the all target genes according to of each miRNA are given in **Table S1**  Table S1SARS-CoV-2 miRNA targets according to miRDB, TargetScan and miRanda analysis

Genes (34): ADAM10, AZIN1, BCAT1, CACNA1C, CPNE3, CPNE8, CPSF6, CUL4B, EDEM3, EPC2, GALNT7, HAPSTR1, HIPK1, HIPK3, HMGB1, KCNQ5, KHDC3L, KLF12, LONRF3, NHERF2, NKAIN2, OCRL, PCK1, PISD, RFX7, SLC17A6, STYX, TMEM64, TOX3, TXLNG, WNT5A, ZBTB41, ZNF367, ZNF423
Column: mmc1.xlsx-mirDB-Unnamed_17
Caption: results of the all target genes according to of each miRNA are given in **Table S1**  Table S1SARS-CoV-2 miRNA targets according to miRDB, TargetScan and miRanda analysis

Genes (23): ATL2, CDC73, CDH11, DCAF7, ESCO2, GBX2, GRIA2, HIVEP1, LRIG3, MYT1L, NAALADL2, PCDH19, PPP3CB, PPP4R2, PTGR3, SAMD4B, SDC2, SNX2, STC1, TCF4, USP42, XKR5, ZBTB11
Column: mmc1.xlsx-mirDB-Unnamed_18
Caption: results of the all target genes according to of each miRNA are given in **Table S1**  Table S1SARS-CoV-2 miRNA targets according to miRDB, TargetScan and miRanda analysis

Genes (346): ABO, ACVR2B, ADAM12, ADAT2, ADGRA1, AFF2, AFF3, AIMP1, AJAP1, ALOX15B, AMER1, AMOTL1, ANK1, ANKRD42, ANO8, APBA1, ARHGAP35, ARHGEF9, ARRB1, ASXL2, ATMIN, ATP11A, ATP6AP2, ATRN, BDH1, BEAN1, BMP4, BNC2, BRINP2, BRWD3, BTBD9, C10orf71, C1orf94, CA10, CABP4, CACNA2D2, CACNG2, CALCOCO1, CAMK1D, CAMK2N1, CAMK4, CAMTA1, CARNS1, CCDC32, CCND1, CD22, CD40LG, CD93, CDH12, CDH6, CDIN1, CDK15, CDKN2B, CDON, CELF4, CHIC1, CHRDL1, CHST11, CLEC2L, CLIC6, CNTNAP5, CPPED1, CREB3L2, CREBRF, CRHBP, CRPPA, CTSE, CYLC2, CYP4F11, CYP4V2, DCAKD, DCX, DDHD1, DGKG, DMD, DNAJC15, DNAJC6, DOCK1, DOK6, DPYSL5, E2F8, EDA2R, EFHC2, EFNB1, EHD3, ELAVL4, ELFN1, ENPP5, EOGT, EP300, ERP27, ESCO2, F7, FAM117B, FAM163A, FAM167A, FAM177A1, FAM78B, FBRSL1, FGF14, FGFRL1, FLNC, FLRT2, FOXN3, FREM2, FUT9, GABRB2, GABRB3, GABRG3, GADL1, GFRA1, GIMAP1, GLI2, GLP1R, GLRA2, GLYR1, GNE, GPATCH2L, GREB1, GRIA3, GRIA4, GRK3, GYPA, H2AJ, HPS3, HS6ST3, HYKK, IFFO2, IGF1, IGF2, IGLON5, INHBA, INVS, IPO9, IRAG1, ITGA11, ITGB1BP1, JAKMIP2, JARID2, KAT6A, KATNAL1, KCNB1, KCNIP3, KCNJ16, KCNK10, KCNMA1, KCNQ3, KCNQ5, KIAA1549L, KIF1B, KLF7, KLHL13, LATS2, LDB3, LEPR, LHFPL5, LHFPL6, LPP, LRATD1, LRP2BP, LRRC59, LRRTM2, LRTM2, LSAMP, LYRM7, MACROH2A2, MAF, MAP2, MAP3K2, MAPK10, MARCHF4, MATCAP1, MBNL3, MCM8, MGRN1, MNT, MPEG1, MUC13, MUC4, MXD1, MYLK4, MYO5A, NAV1, NCAM1, NCAN, NCDN, NCK2, NKAIN2, NLGN3, NLK, NMNAT2, NOS1, NR2E1, NR4A2, NRXN1, OLR1, OPRM1, OSBPL9, OXTR, P3H2, PAG1, PAPSS2, PATE1, PATL1, PAX4, PAX5, PBLD, PCDH10, PCDH11X, PCDH11Y, PDGFB, PIK3C2A, PITPNB, PLAG1, PLCXD3, PLEKHA6, PLP1, PLXDC2, POPDC1, PORCN, POU4F2, PPARA, PPP1R16B, PPP2R1B, PRDM11, PRDM8, PRKCB, PROX1, PTCHD1, PURA, RAB3C, RAB3IP, RAB7A, RALGAPB, RCVRN, REEP5, RGS4, RPH3A, RSPO1, RSPRY1, RUFY2, RUNX1T1, SACK1C, SAMD9L, SATB1, SBK1, SCARA3, SDK2, SEMA5B, SEMA6A, SENP1, SEPTIN3, SEPTIN6, SH3RF3, SH3TC2, SHB, SIGMAR1, SIN3A, SLC23A2, SLC24A2, SLC2A12, SLC31A1, SLC43A3, SLC5A12, SLC7A11, SLCO4C1, SLITRK3, SMAD4, SMIM21, SNAI2, SNAP25, SNAP29, SNX2, SNX20, SPATA6, SPN, SPRY4, SPTLC3, SPX, SRD5A3, SRGAP2, SSPN, SSX1, SSX2, SSX2B, SSX3, SSX5, SSX7, ST18, STXBP6, SV2B, SYNPO, SYNPO2, TBC1D16, TEAD1, TIPRL, TMEM130, TMEM150C, TMEM170B, TMPRSS11A, TNFSF14, TNRC6B, TNS4, TP53I11, TRARG1, TRDN, TREML2, TRIM13, TRIOBP, TSPAN2, TSTD3P, TTI1, TULP3, UBLCP1, UBN2, UBQLN2, USF3, USP37, VAMP4, VAPB, VAX1, VGLL3, VPS13C, VSNL1, VSTM2A, WNT4, XG, XKR4, ZBTB20, ZBTB4, ZC3H12D, ZDHHC15, ZEB1, ZEB2, ZFX, ZNF134, ZNF148, ZNF37A, ZNF382, ZNF449, ZNF516, ZNF529, ZNF618, ZNF655, ZRANB1, ZSWIM1
Column: mmc1.xlsx-mirDB-Unnamed_19
Caption: results of the all target genes according to of each miRNA are given in **Table S1**  Table S1SARS-CoV-2 miRNA targets according to miRDB, TargetScan and miRanda analysis

Genes (11): AMER2, EIF2AK3, FICD, HECW1, HOMER1, NECTIN4, RABEPK, RELCH, SCAI, SERTAD2, ZBTB39
Column: mmc1.xlsx-mirDB-Unnamed_20
Caption: results of the all target genes according to of each miRNA are given in **Table S1**  Table S1SARS-CoV-2 miRNA targets according to miRDB, TargetScan and miRanda analysis

Genes (13): ABCA6, ABCC9, BMPR2, FBXO3, FCGR2B, OCLN, ORC5, PDE7A, PIP5K1B, PTPRE, TANK, TRIM66, ZNF438
Column: mmc1.xlsx-mirDB-Unnamed_21
Caption: results of the all target genes according to of each miRNA are given in **Table S1**  Table S1SARS-CoV-2 miRNA targets according to miRDB, TargetScan and miRanda analysis

Genes (5): FRMD6, LHX4, POPDC2, SLC24A4, SPANXN1
Column: mmc1.xlsx-mirDB-Unnamed_22
Caption: results of the all target genes according to of each miRNA are given in **Table S1**  Table S1SARS-CoV-2 miRNA targets according to miRDB, TargetScan and miRanda analysis

Genes (33): ASH1L, ATF7, C2CD2, CDKN1B, CFL2, CMTM4, CPEB2, CTLA4, DRAM1, FNDC3B, FRS2, GAS2L3, HSBP1, JADE1, KCTD3, KMT2A, LHFPL5, MAP4K3, MOSMO, PGM3, PKN2, RGL2, RHOQ, RICTOR, SAMD8, SH2B3, SOS1, SPAG9, TMEM181, TNFRSF1A, TSC22D2, UBP1, YAE1
Column: mmc1.xlsx-mirDB-Unnamed_26
Caption: results of the all target genes according to of each miRNA are given in **Table S1**  Table S1SARS-CoV-2 miRNA targets according to miRDB, TargetScan and miRanda analysis

Genes (29): ADK, BRINP3, CADM1, CCDC6, CREBZF, DCAF5, EPM2AIP1, ERICH3, FNIP1, HYCC2, MED1, MSRB3, MTCL2, MYLIP, NCALD, NCAPG2, NR4A3, OMG, PM20D1, RFX7, RIMS1, SGPL1, SHC4, SNRK, SOX6, TRAF3, ZC3H12C, ZC3H4, ZFAND5
Column: mmc1.xlsx-mirDB-Unnamed_27
Caption: results of the all target genes according to of each miRNA are given in **Table S1**  Table S1SARS-CoV-2 miRNA targets according to miRDB, TargetScan and miRanda analysis

Genes (22): AGMO, ARL5A, C11orf58, CDK12, CNKSR3, FAM120C, JAG1, KLHL11, MAT2B, MCTP1, MLLT10, NDUFB6, NID1, NRIP1, POMP, PUM2, QSER1, RBMXL2, SLITRK4, SP4, TENM1, TMEM47
Column: mmc1.xlsx-mirDB-Unnamed_28
Caption: results of the all target genes according to of each miRNA are given in **Table S1**  Table S1SARS-CoV-2 miRNA targets according to miRDB, TargetScan and miRanda analysis

Genes (51): ABHD5, ARHGAP28, CCDC6, CDC73, CDKN1B, CNPY2, COLEC12, CREB1, DIP2B, DLST, DNAJB14, EIF2AK1, ELOC, FAM20B, FBXO22, GPR158, GUCY1A2, IGF1, ITGA1, LRRTM2, MED12L, NABP1, NBEAL1, NEGR1, NUFIP2, PAIP2, PANK3, PCDH17, PCLO, PDK1, PHACTR2, POU2F1, PRKAA2, PTEN, RALA, RGS7BP, ROCK2, ROR1, SCAF11, SLC12A6, SLC36A4, STAU1, TBC1D23, TOB1, TPK1, UBE2G1, UBE2J1, ZCCHC14, ZEB2, ZNF138, ZNHIT6
Column: mmc1.xlsx-mirDB-Unnamed_29
Caption: results of the all target genes according to of each miRNA are given in **Table S1**  Table S1SARS-CoV-2 miRNA targets according to miRDB, TargetScan and miRanda analysis

Genes (43): AIG1, ARHGAP5, BMPR2, BTG2, CBLN2, CEP350, CEP44, CNTLN, CTNNB1, DNER, ELMOD2, ETS1, FGD4, HNRNPR, HYCC2, INTS6, KIF13A, LSM8, MBNL3, MTDH, NFIB, PDS5B, PHACTR2, PHTF2, PKD2, PLXNA2, PPARGC1A, RAB27B, REEP3, RNF41, RXFP1, SGK3, SH3RF1, SLC30A4, SLC38A2, TEK, TFAP4, TMEM168, TMEM170B, TMEM245, ZNF236, ZNF567, ZNF736
Column: mmc1.xlsx-mirDB-Unnamed_30
Caption: results of the all target genes according to of each miRNA are given in **Table S1**  Table S1SARS-CoV-2 miRNA targets according to miRDB, TargetScan and miRanda analysis

Genes (9): DIP2C, LRRC42, NSG2, PCGF5, PIANP, PTPN9, SLC20A2, TXLNG, ZC3H12C
Column: mmc1.xlsx-mirDB-Unnamed_31
Caption: results of the all target genes according to of each miRNA are given in **Table S1**  Table S1SARS-CoV-2 miRNA targets according to miRDB, TargetScan and miRanda analysis

Genes (10): ATF7IP, ATOSA, CXXC4, HSPB1, KBTBD4, MIPOL1, PYROXD1, RASA2, SPICE1, TBCA
Column: mmc1.xlsx-mirDB-Unnamed_32
Caption: results of the all target genes according to of each miRNA are given in **Table S1**  Table S1SARS-CoV-2 miRNA targets according to miRDB, TargetScan and miRanda analysis

Genes (78): AAK1, AKTIP, ANKIB1, ANKRD52, ARHGAP12, ARID4B, ATG16L1, ATXN1L, BCL11B, BRMS1L, C2CD2, CCND1, CFL2, CLOCK, DENND10, DYNC1LI2, E2F1, EIF5A2, ELK4, ENPP5, EPHA4, EPHA5, EZH1, FBXL5, FCHO2, FRMD6, FYCO1, GLIS3, GPR137C, GPR6, ITGB8, ITPRIPL2, KCNB1, KCNK10, KIAA0513, KLHL28, LRIG1, MAP3K2, MED12L, MKRN1, NABP1, NAPEPLD, NCOA3, NFAT5, NPAS2, NPAT, PDCD1LG2, PKD2, PLEKHA3, PTPN4, RAB22A, REEP3, REST, RGL1, RNF128, RPS6KA5, RRAGD, RUFY2, SACS, SAMD12, SAR1B, SLC40A1, STK17B, TBC1D20, TBC1D9, TXNIP, USP3, USP46, VLDLR, ZBTB4, ZFYVE26, ZFYVE9, ZNF367, ZNF512B, ZNF652, ZNF800, ZNF827, ZNFX1
Column: mmc1.xlsx-mirDB-Unnamed_33
Caption: results of the all target genes according to of each miRNA are given in **Table S1**  Table S1SARS-CoV-2 miRNA targets according to miRDB, TargetScan and miRanda analysis

Genes (27): ACSL3, AGTPBP1, ANKRD13C, ARID4B, C15orf40, COL19A1, CREBZF, DCAF10, DCAF5, FMN2, FOXC1, GCNT1, GRIA4, HOPX, JMJD1C, LARP7, MBD2, NMU, PHTF2, PRKAA2, REPS2, RFX7, SAP18, SMAD2, TNKS2, TOMM70, ZBTB11
Column: mmc1.xlsx-mirDB-Unnamed_34
Caption: results of the all target genes according to of each miRNA are given in **Table S1**  Table S1SARS-CoV-2 miRNA targets according to miRDB, TargetScan and miRanda analysis

Genes (26): AHCYL1, ATP10A, AVL9, BCAP29, COL11A2, CPEB4, DCLK1, FNIP1, GLIS3, IGF2BP3, KCNMB2, LETM1, LMLN, LNPEP, LRP12, MEIS2, MS4A2, PGAP1, RALGAPA2, RBFOX1, RPS6KB1, SOCS6, SPAG9, TEAD1, TMX3, XTBD1
Column: mmc1.xlsx-mirDB-Unnamed_36
Caption: results of the all target genes according to of each miRNA are given in **Table S1**  Table S1SARS-CoV-2 miRNA targets according to miRDB, TargetScan and miRanda analysis

Genes (9): ARIH1, LCORL, MBNL2, MDFIC, MTDH, NOX3, ONECUT2, SALL1, ZNF37A
Column: mmc1.xlsx-mirDB-Unnamed_37
Caption: results of the all target genes according to of each miRNA are given in **Table S1**  Table S1SARS-CoV-2 miRNA targets according to miRDB, TargetScan and miRanda analysis

Genes (178): ABCC9, ACBD5, ACKR3, ADCYAP1, ADH7, AHR, AJAP1, ANOS1, APBA1, APLP2, ARAF, ARHGEF11, ASNSD1, ATL2, ATP10A, ATP11C, B3GALT2, B3GLCT, BBX, BCL6, BCL9L, BLTP1, BOD1L1, C1GALT1, C5orf24, CABP7, CACNB4, CCAR1, CCDC126, CDKL5, CILK1, CNKSR2, COBLL1, CREBZF, CRISPLD1, CRY1, CTAGE1, CXCR4, CYSLTR1, DAAM1, DCTN6, DEK, DLG1, ELAVL4, ENSA, EP300, ERO1A, FAM241A, FGF7, FNDC3A, FOXF1, GNRHR, GPCPD1, GPN3, GRAMD1B, GRHL1, GRIA2, GRIA4, GSK3B, GXYLT1, HCN1, HDAC1, HERC3, HIPK3, INO80D, INPP5A, IQSEC1, IRS2, ITSN1, KIF16B, KIF3C, KLHDC1, KLHL9, KMT2D, KPNA4, L3MBTL3, LEMD3, LIN28B, LIN7A, LOX, LOXL3, LPCAT4, LRRC2, LZTS3, MANBA, MAP3K2, MARCHF7, MEF2C, MGAT4A, MMS22L, MOSMO, MTDH, MTRF1, MYCBP2, NAA15, NAA25, NETO1, NFAT5, NOL7, NRF1, NTF3, OSBP2, PABIR2, PAPPA, PATE1, PCDH8, PCNX1, PCSK2, PLPP3, PLXDC2, PMEPA1, POGZ, PPIL4, PRAG1, PRDM11, PRNP, PRRC2C, PTK2, PTPRB, PTPRK, PYROXD1, RAB11FIP2, RABGAP1, RC3H2, RNF170, RNF19A, RNF6, ROCK2, RSPO3, RUFY3, RYBP, SCN3A, SCRN3, SCUBE1, SEMA3F, SENP3, SETD3, SFRP2, SGCD, SIKE1, SLC24A2, SLC4A7, SLK, SLMAP, SMARCA5, SMCHD1, SNX1, SORCS3, SOWAHC, SPEN, SPRED1, SPRY3, SUZ12, TBC1D23, TBX18, TBX4, TCF4, TET1, TMEM108, TMEM170B, TMEM178B, TNPO1, TNRC18, TULP3, UBA6, UGCG, USP42, USP6NL, VANGL2, VEGFA, WNT5B, ZBTB18, ZC2HC1A, ZC3H6, ZDHHC2, ZFAND5, ZNF384, ZNF655
Column: mmc1.xlsx-mirDB-Unnamed_39
Caption: results of the all target genes according to of each miRNA are given in **Table S1**  Table S1SARS-CoV-2 miRNA targets according to miRDB, TargetScan and miRanda analysis

Genes (292): AAK1, AAR2, ABAT, ABCA1, ABCC5, ABHD2, ABI3BP, ACER2, ACOX1, ADAMTS1, ADAMTS17, ADAMTSL1, ADAT2, ADGRL2, AGBL5, AGMAT, AHI1, ANKRD23, ANTXR1, AP1S3, ARFGEF2, ARK2C, ARPC1A, ASH1L, ASRGL1, ATF7, ATG16L1, ATP11C, ATP2B2, ATP2B4, ATP6AP2, ATP6V1C1, ATRX, ATXN2, BAIAP2, BCL7A, BCO1, BEND6, BMPR2, BOLL, BRWD1, C1orf21, C9orf40, CAMK1, CAMKK2, CAND1, CAPZA2, CBL, CCND1, CCND2, CDK8, CEP44, CHAMP1, CLTC, COL19A1, CPLX3, CPSF6, CREB5, CREBRF, CRIM1, CSNK2A2, CYB5B, CYP26B1, DBT, DHX15, DIPK1A, DKK3, DLG1, DLG2, DNAJC18, EBF3, EEIG2, ENAH, ENAM, EPC2, ERBB3, ERP44, EVI5, EWSR1, FAABTP, FAM168B, FAM217A, FBXO33, FBXO40, FIGN, FLRT1, FMR1, FOXD3, FOXF1, FOXN3, FRMD4B, FRS2, GALNT2, GDAP1, GLIS3, GNE, GNPDA2, GNPNAT1, GPATCH8, GRIA2, GRID1, H3-3A, H3-3B, HAND2, HBEGF, HDAC4, HDLBP, HELZ, HGF, HIGD1A, HLF, HNRNPA3, HNRNPD, IGF1, IGFBP5, IKZF2, INPP5E, INTS6, ITGA9, JADE3, JARID2, KAT6A, KAT6B, KCMF1, KCNA5, KCNC1, KCNIP3, KDM1B, KGD4, KLF3, KLHL28, KMT2C, KPNA1, KPNA3, KPNA4, KPNA6, KRAS, LDAH, LIX1, LMOD1, LSM14A, MAB21L1, MAGI2, MAN1A2, MAN2A1, MAPRE1, MAX, MDFIC, MEIS1, METTL8, MEX3C, MGAT4A, MID1IP1, MIGA1, MMD, MOB1B, MON2, MPLKIP, MPP7, MRTFB, MSANTD2, MTF2, MYO6, NBEA, NCAPD3, NDEL1, NECAB1, NEXMIF, NFAT5, NOL4L, NRIP1, OAZ2, OSBPL8, PABIR1, PAPPA, PCDH17, PDIK1L, PEDS1-UBE2V1, PFKFB3, PIK3C2A, PIK3C2B, PKHD1, PLEKHS1, PLTP, PNISR, PPP4R3B, PRRC2B, PTAR1, PTGER3, PTPRG, RCOR1, RERE, REV3L, RHBDL3, RNF138, RNF44, RSU1, RTKN2, RTL9, RYBP, SAFB2, SAMD12, SCML2, SEC62, SEMA3E, SENP1, SERP1, SETD5, SFRP1, SGK1, SH3BGRL2, SHOX2, SLC15A1, SLC23A2, SLC25A53, SLC2A13, SLC30A8, SLC38A2, SLC39A10, SMARCC1, SMG7, SNX1, SP3, SPATA18, SPRED1, SREK1IP1, SS18, SSBP2, SSBP3, STAG2, STAT5B, STK39, STX12, SYNC, SYT1, TACR1, TANC1, TBCCD1, TCHP, TENM2, TENT4B, TFRC, THOC2, THRB, TIAL1, TLL1, TMCC1, TMEM259, TMEM94, TNKS2, TNPO2, TNRC6B, TPM3, TRANK1, TRAPPC10, TRIM2, TRPS1, TSEN15, TWF1, UBE2H, UBE2V1, UBE2W, UBL3, UBR1, UBTD2, USP18, USP32, USP47, USP6, UTP11, VCPIP1, VGLL3, WASL, WDR48, XIAP, XPO4, XPO6, YES1, YWHAZ, ZBTB33, ZBTB39, ZBTB4, ZBTB9, ZFP36L2, ZFYVE28, ZFYVE9, ZIC1, ZNF148, ZNF423, ZNF614, ZNF652, ZNF76
Column: mmc1.xlsx-TargetScan-Target_genes_of_viral_miRNAs_according_to_TargetScan
Caption: results of the all target genes according to of each miRNA are given in **Table S1**  Table S1SARS-CoV-2 miRNA targets according to miRDB, TargetScan and miRanda analysis

Genes (154): AKAP6, ARHGAP5, ARID5B, ATG4A, ATP10D, B4GALT5, BACH1, BAZ2A, BEND4, BEND6, BSN, C1orf21, CACNB2, CALM1, CAMKK2, CCNL2, CD47, CDH13, CENPP, CEP128, CEP135, CEP350, CLCN4, CNTN3, COL4A6, CPM, CREB5, CUL5, DCAF16, DCX, DDIT4L, DNAJC24, EEA1, EPM2AIP1, ERBB4, FAM222B, FGD6, FKBP1A, FOXF1, FRMD4A, FRS2, FZD4, G2E3, GABBR2, GLIS2, GLRB, GRHL1, GRM1, GXYLT1, HDAC4, HLF, HLTF, HMGB3, HTR1F, HTR2C, IGF1R, INHBB, IPO5, KCNA3, KCNC1, KCNK10, KCNT2, KCTD5, KIAA0232, KIAA1755, KLHL28, KRT36, KRTAP3-3, LDLRAD4, LIFR, LSM14B, LTN1, LUM, MALT1, MAML1, MECP2, MEX3A, MN1, MYT1L, NADK2, NALF1, NCK1, NEDD4L, NFIB, NTRK1, NUS1, ONECUT2, OSTM1, PABPC4L, PCDH11X, PCDH11Y, PDE11A, PDE4D, PKP2, PLPP3, PLXNA4, PRRG1, RBFOX2, RCAN2, RCOR1, REEP3, RELL1, RNF11, RNF169, RNF38, RTKN2, SAMD5, SAMTOR, SBK1, SEPSECS, SETX, SGO1, SIPA1L2, SLC1A2, SLC25A26, SLC35B4, SLC60A2, SLC6A8, SNX1, SNX10, SNX13, SOX6, SPI1, SRC, SRSF12, ST18, ST8SIA2, ST8SIA4, STRN3, TACC2, TARDBP, TET3, TFDP1, TIGD6, TLE3, TNRC6B, TOX, TXLNB, U2SURP, UACA, UBE2G1, UBE2H, USP30, VCPIP1, VGLL3, WASF3, WDR76, ZBTB10, ZC3H6, ZFR, ZFYVE16, ZMYND11, ZNF217, ZNRF3
Column: mmc1.xlsx-TargetScan-Unnamed_1
Caption: results of the all target genes according to of each miRNA are given in **Table S1**  Table S1SARS-CoV-2 miRNA targets according to miRDB, TargetScan and miRanda analysis

Genes (287): ABCA1, ABITRAM, ACBD5, ACVR1B, ACVR2B, AEN, AGAP1, AHCYL2, AKAP11, AKAP6, AKIRIN1, ANGPT1, ANKRD13C, ANO1, ANP32E, APC, ARHGAP35, ARHGEF12, ARID2, ARID4A, ARID4B, ARL8A, ARRDC4, ASPN, ATL2, ATP2B2, ATRX, BACH2, BAIAP2, BAZ2A, BMPR2, C1QTNF7, C2orf69, C3orf70, C6orf89, CACNA1A, CALD1, CALU, CASP3, CASZ1, CCN2, CDC25A, CDC42SE1, CDK6, CDYL2, CELF5, CEP112, CETN1, CLDN5, CLOCK, CNOT2, CNOT6, COX5A, CTDSP2, DAZAP1, DCLK1, DCP1A, DPYSL2, DPYSL3, DPYSL5, DTX4, DVL3, DZIP1, EEF2K, EFCAB14, EIF2S2, EIF2S3, EIF4B, EIF5B, ELAVL1, ENAH, EPB41, EPHB1, EPS15, ERLIN1, ETV1, EYA4, FAM120A, FAM168B, FAM222B, FAM76B, FBXO30, FBXO9, FBXW11, FBXW7, FOXP1, GCFC2, GIGYF2, GLI2, GNAI2, GNS, GPR85, GRIK2, GSE1, GSG1L, GSKIP, HECTD1, HGF, HIPK2, HM13, HMGN2, HMGN4, HNF4G, HRH4, HYOU1, IGDCC4, IGF2BP1, INSR, IRAG1, ISCA1, KANK1, KBTBD6, KCNA1, KCTD12, KCTD9, KDM2B, KDM5B, KDM7A, KIT, KITLG, KLF3, KLF6, KLK9, KPNA4, KSR1, L3MBTL4, LARP4B, LBH, LCP2, LMOD1, LRRC51, LRRTM4, LUC7L3, LVRN, MAGI1, MAP2K4, MAPK1, MBD6, MEF2D, MFN1, MIER3, MINAR1, MRTFB, MS4A1, MTMR4, MYCBP, NAA25, NASP, NCBP1, NDFIP1, NEUROG1, NFAT5, NFIB, NHS, NLGN4Y, NMT2, NPAT, NPTX2, NPTXR, NRIP3, NUAK1, NUDT11, NUS1, PABPC4, PAG1, PAK5, PATL1, PCMTD2, PDIA4, PDSS2, PGR, PHC3, PI4K2A, PI4KB, PIK3R3, POU2F2, PPM1H, PPP1R12B, PPP1R8, PPP1R9A, PPP2R5C, PRELID2, PRP4K, PRRC2C, PTBP3, PTP4A2, PUM1, PXN, RARS1, RAVER1, RAVER2, RBM12, RBM15B, REPS2, RGL1, RIMKLB, RIMS3, RNF10, RNF103, RNF144A, RO60, RORB, RPRD1A, RUNX2, SAV1, SAXO2, SAXO6, SCAMP1, SCML4, SEPTIN3, SEPTIN7, SERF2, SETD7, SGIP1, SGK3, SH3BP5L, SHCBP1, SIRT1, SLAIN2, SLC12A2, SLC12A6, SLC30A8, SLMAP, SMC1A, SMIM15, SOWAHB, SOX11, SPECC1L, SPIRE1, SRD5A3, SRGAP3, SRP9, SRSF3, SRSF8, SS18, SSH2, SSR3, ST8SIA4, STAM2, STAMBP, STRAP, STX3, SURF4, SYT11, SYT6, TAFA5, TANC2, TBC1D12, TEAD1, TECPR2, TENT4B, TEX10, TGOLN2, THNSL1, THOC2, TM9SF3, TMED7, TMEM50B, TMX1, TNRC6A, TOMM22, TOR1AIP2, TRAF5, TRMT5, TSPAN9, UBE2NL, UBE2W, UBE3C, UNC119B, VSNL1, VSX2, WWC3, XIAP, XYLT1, YTHDC1, ZBTB34, ZC3H14, ZHX2, ZIC1, ZMIZ1, ZNF112, ZNF148, ZNF19, ZNF318, ZNF664, ZNRF4, ZYG11B
Column: mmc1.xlsx-TargetScan-Unnamed_2
Caption: results of the all target genes according to of each miRNA are given in **Table S1**  Table S1SARS-CoV-2 miRNA targets according to miRDB, TargetScan and miRanda analysis

Genes (185): ABCF2, ACOX1, ACTC1, ACVR2B, ADAM12, ADCY1, ADGRB1, ADGRG7, ADRA2B, AEBP2, AMBRA1, AMMECR1, ANGEL1, ANK1, APAF1, APBB2, AQP4, ARCN1, ARFIP2, ARID1B, ASAH1, ATP5MC3, ATXN7L3, B4GALT4, BCL6B, BMPR2, BNC2, BOC, BTN1A1, BZW1, C16orf82, C1QTNF7, CACNG2, CAMK2N2, CAMKK2, CBY1, CCM2L, CDCP1, CDK9, CFAP263, CHD3, CIRBP, CLASP1, CLEC16A, COL4A6, COLQ, CPSF6, CREB5, DACT3, DCAF4, DENND1A, DIP2C, DNAAF10, DNAJA4, DPP10, EBF2, EFCAB14, EFHC1, ELFN2, EOMES, EPB41L1, EPN3, EXTL3, F13A1, FAF2, FAM131B, FAM174B, FNIP2, FUS, GATAD2B, GK5, GRM1, HLA-A, ICA1, IKBKE, IL17RD, IREB2, ITGA3, JDP2, KCND1, KCNK5, KDM6A, KDM7A, KDSR, KLC2, KPNA6, KREMEN1, KSR2, LACC1, LMNTD1, LUZP1, MAF, MANSC1, MECP2, MEGF11, METAP2, MNT, MOCS1, MYLK4, MYOG, MYT1L, NCDN, NCEH1, NDST1, NLK, NRXN3, NSFL1C, NSUN7, NUMBL, ORMDL2, PANK2, PAPPA, PCSK7, PDK2, PEAK1, PEDS1, PEX12, PIK3R3, PLEKHA6, PLPPR2, PLXNA4, POU2F3, PPP1R12B, PPP1R8, PPP2R3A, PRORP, PRP4K, PRUNE2, PSME3, PTGIS, PTK2, RAB22A, RAB5B, RAB6B, RANBP9, RAP2C, RASL10B, RBFOX1, RBM3, RSBN1, SCRT2, SELENOI, SETDB1, SH3TC2, SHB, SHMT1, SKI, SLC6A6, SMIM7, SNAP29, SNX1, SOCS5, SPMIP9, SPTLC2, SRGAP3, SRRM4, SRSF1, STAG2, STX16, SUCO, TBC1D20, TCHHL1, TEAD1, TEX261, TFRC, TGFB3, TMCC2, TMEM192, TMEM229B, TMEM35A, TRAF1, UBE2D3, UBE2R2, UPF1, UTY, VAMP3, WNT2B, XPO1, YWHAG, YWHAZ, ZBTB39, ZCCHC24, ZDHHC5, ZHX3, ZMIZ1
Column: mmc1.xlsx-TargetScan-Unnamed_3
Caption: results of the all target genes according to of each miRNA are given in **Table S1**  Table S1SARS-CoV-2 miRNA targets according to miRDB, TargetScan and miRanda analysis

Genes (86): ABTB2, ADAMTS5, AHCYL2, AKAP7, ALDH1B1, ARHGEF2, BAALC, BCAT1, BCL2L15, BICD2, CALD1, CCND1, CEP350, CLCN5, CNOT6L, COL19A1, COL5A2, CREBRF, CRKL, DCAF7, DENND1B, DHDDS, DNAJB4, DNM3, EFCAB14, GDAP1, GPC4, GPHN, HAPSTR1, HIPK2, HOXC13, HRH1, IGFBP5, KCNA1, KDM1B, KDM7A, KLF12, MAF, MN1, NEUROD4, NFAT5, NFIB, NOVA2, NR4A2, NRP1, NSD2, PCGF5, PDIK1L, PPP1R3D, PRDM13, RAB39B, RAN, RANBP10, RC3H1, RPS6KB1, RSBN1, RSU1, SASS6, SELENOI, SLC6A8, SLC7A2, SMAD2, SNIP1, SPRY3, SRPK2, STX17, SYT4, TACC1, TMEM132B, TMEM170B, TMEM215, TMEM229B, TMEM47, TP53INP1, UBE2W, UBE4A, UBTD2, UCP3, USP31, WWC2, YWHAZ, ZDHHC17, ZEB2, ZFAND5, ZNF618, ZSWIM4
Column: mmc1.xlsx-TargetScan-Unnamed_4
Caption: results of the all target genes according to of each miRNA are given in **Table S1**  Table S1SARS-CoV-2 miRNA targets according to miRDB, TargetScan and miRanda analysis

Genes (76): ACTR2, ADNP2, AKNAD1, AMBRA1, ANKRD22, ARID2, ARK2N, ATP5MK, B3GALNT1, BACH2, CCDC88A, CREBBP, DIP2B, DNAH7, ELAVL1, ENPP6, FAM120A, FEM1C, FOXN3, FZD4, GATAD1, GATAD2B, GMPR, GUCY2C, HAPLN1, IRS1, KCNC1, KIAA0408, KLHL3, LAD1, LRRTM3, LYRM1, MAML3, MECP2, MEMO1, MICAL2, NCOA3, NREP, PBX3, PCDH15, PFN2, PHAF1, PRKCE, RABEP1, RANBP10, RSU1, RTF1, S100PBP, SCLT1, SERP1, SLC1A1, SMAD7, SRSF1, STARD3NL, STAT5B, STPG4, TBX2, TENM4, THRB, TMBIM6, TRHDE, TRIM9, TXLNB, UQCC1, VTA1, VWA3A, WDR36, WHAMM, XPO1, ZC3H12B, ZMYND19, ZNF362, ZNF578, ZNF664, ZNF706, ZZZ3
Column: mmc1.xlsx-TargetScan-Unnamed_5
Caption: results of the all target genes according to of each miRNA are given in **Table S1**  Table S1SARS-CoV-2 miRNA targets according to miRDB, TargetScan and miRanda analysis

Paper: PMC7773562 (part 1 of 4)
